Paper: PMC9697812
Gene lists read by software from the paper's tables and supplementary files (Rummagene). Names were converted to human gene symbols, whatever the organism studied; row order is not kept.

Column: pharmaceuticals-15-01306.nxml--Formulation
Caption: from 175.5 ± 17.12 nm to 393.33 ± 8.60 nm, respectively. As shown in **Table 1**  In vitro characterization of ALN gel formulationsF1F2F3F4F5F6F7
Genes (5): ATP5PF, F2, F3, F5, F7
